Paper: PMC11006906
Source: Rummagene, which extracts columns of genes from supplementary tables. Genes are given as human symbols even where the study used another organism, and not in the table's order.

Column: 41467_2024_47183_MOESM4_ESM.xlsx-BioID_comparison-Unnamed_0
Genes (491): AASDHPPT ABCD3 ACAP2 ACBD3 ACBD5 ACSL3 ACSL4 ADCY9 ADGRL2 AGPAT1 AIF1L AIFM1 AIP AK2 AKAP10 ALDH7A1 ANKMY2 ANO10 ANO6 APBB2 APPL2 ARFGEF2 ARFIP1 ARFIP2 ARHGAP1 ARHGAP10 ARHGEF10 ARL13B ARL6IP5 ARMC10 ATG9A ATP11C ATP13A1 ATP13A3 ATP2B1 ATP6AP1 ATP6AP2 ATP6V1F ATP7A ATP9A ATPAF1 AUP1 AVL9 BCAP31 BCL2L13 BET1 BET1L BLTP3B BNIP2 BSDC1 BSG BTN3A2 C19orf25 C2CD5 CAB39 CACHD1 CACYBP CAMK1 CAMLG CANT1 CAPN7 CASK CAV1 CAVIN1 CBARP CCDC47 CCS CDC42EP1 CDCA3 CDK5RAP3 CDKAL1 CEMIP2 CERS2 CHM CHML CHMP7 CISD1 CISD2 CKAP4 CLCC1 CLCN7 CLNS1A CLPTM1L CNDP2 CNNM3 COG3 COX4I1 COX7A2 CPD CPNE8 CTSB CXADR CYB5B DAG1 DCXR DDHD2 DDRGK1 DDX19A DDX50 DENND3 DENND4A DENND4C DENND5B DGKE DGKH DHPS DHRS7 DIAPH2 DMXL1 DNAJC1 DNAJC7 DNM2 DSC2 DSG2 DYNLRB1 EBAG9 ECE1 EFNB1 EFNB2 EFR3A EFR3B EGFR EHBP1 EHD1 EIF2AK3 EIF4EBP1 EMC1 EMC2 EMC3 EMC4 EMC7 EMC8 EMD EPB41L5 EPHA2 EPHA3 ESYT1 ESYT2 ETFA EVI5 EXD2 EXOC1 EXOC2 EXOC3 EXOC4 EXOC5 FAF2 FAM135A FAM171A1 FAM171A2 FAM219A FAM91A1 FBXL4 FCGRT FDFT1 FERMT2 FIBP FIS1 FKBP4 FKBP8 FLOT2 FLVCR1 FNDC3A FRS2 GBA2 GCC1 GDI1 GDI2 GFOD1 GFOD2 GK GLMN GNS GOLGA3 GOLGA5 GOLGB1 GOPC GORAB GORASP2 GOSR1 GPAT4 GPHRA GRAMD1A GRIPAP1 HADHA HDAC6 HINT1 HLA-A HM13 HMOX2 HSD17B4 HSPA1L HTT IGF2R INPP5F IRS4 ISOC1 ITCH ITGA2 ITGA5 ITGA6 ITGAV ITGB1 ITPK1 JUP KIAA0319L KIF13A KIF13B KIRREL1 LAMTOR1 LAMTOR2 LAMTOR3 LEMD3 LLGL1 LMAN1 LNPEP LNPK LPCAT1 LPGAT1 LRP2 LRP8 LRRC57 LYN MACO1 MAP4K3 MAP4K5 MAPK9 MAPKAP1 MARK2 MAVS MB21D2 MBOAT7 MCAM MCTS1 MFF MICAL3 MICALL1 MIGA1 MMGT1 MOSPD2 MPP7 MTARC2 MTFR1L MTMR14 MTR MYO5A NAPA NCAPG2 NCS1 NDC1 NDUFAF2 NDUFS2 NDUFS7 NDUFS8 NECTIN2 NEDD4L NHERF2 NIBAN2 NISCH NKIRAS2 NME1-NME2 NOTCH2 NUDCD2 NUDCD3 NUP155 NUTF2 OCIAD1 OCLN OCRL ODR4 OLA1 OPHN1 OSBP OSBPL2 OSBPL3 OSBPL8 OXR1 PACSIN2 PACSIN3 PANX1 PCDH7 PDXDC1 PDZD8 PFDN1 PFDN5 PHETA1 PIGU PIK3R1 PIK3R2 PLCB1 PLD1 PLXNB2 PML PODXL POR PPFIBP1 PPP1R37 PPP5C PREB PRXL2A PSAT1 PSTPIP2 PTPN9 PTPRG PTPRJ RAB11B RAB11FIP2 RAB11FIP5 RAB23 RAB27B RAB3IP RAB6B RAB7A RABEP1 RABGAP1 RABGAP1L RABGEF1 RABIF RABL3 RAC1 RALGAPA1 RALGAPA2 RALGAPB RAP1GDS1 RELL1 RER1 RETREG1 RHOT1 RHOT2 RIC1 RILPL1 RINT1 RMDN3 ROR2 RRAGC RRM1 RUFY3 S100A11 SACK1B SAR1A SAR1B SBF1 SCAMP1 SCARB1 SCRN1 SCYL1 SCYL2 SCYL3 SEC11C SEC23B SEC61B SEC63 SEMA4C SENP1 SENP2 SGPL1 SH3GL3 SH3GLB1 SHB SIRT2 SLC12A2 SLC12A4 SLC12A6 SLC12A7 SLC20A2 SLC27A4 SLC30A1 SLC30A4 SLC30A5 SLC30A6 SLC30A9 SLC33A1 SLC35A2 SLC35F2 SLC38A1 SLC38A2 SLC39A10 SLC3A2 SLC4A7 SLC6A15 SLC6A8 SLC6A9 SLC7A1 SLC7A2 SMCR8 SMPD4 SNAP23 SNAP47 SNAPIN SNRPG SNX17 SNX30 SOAT1 SORT1 SPC25 SPCS2 SPCS3 SPRY4 SRC SRPRA SRPRB SSBP1 SSR1 ST13 STEAP2 STEAP3 STIM1 STIM2 STOM STX10 STX12 STX16 STX18 STX6 STX7 STX8 SUN1 SYNE2 TAMM41 TAPT1 TARS2 TBC1D12 TBC1D13 TBC1D20 TBC1D22B TBC1D23 TBC1D5 TBC1D8 TBCEL TBL2 TC2N TEX264 TFCP2 TFRC TMEM115 TMEM209 TMEM214 TMEM230 TMEM263 TMEM38B TMEM43 TMEM87A TMPO TOMM6 TPD52 TPD52L1 TPD52L2 TPT1 TRABD TRIM13 TRIP11 TYW1B UBE2J1 UBE4A UBXN4 UNC5B USP32 USP46 USP6NL VAMP2 VAMP7 VAMP8 VANGL1 VANGL2 VAPA VAPB VAT1 VEZT VIPAS39 VMA21 VMP1 VPS13C VPS33A VPS33B VPS37A VPS45 VPS50 VPS52 VPS53 VTI1B WDFY3 WDR20 WDR41 WDR6 WDR7 YES1 YIF1A YKT6 ZDHHC17 ZDHHC5 ZMPSTE24

Column: 41467_2024_47183_MOESM4_ESM.xlsx-Comparison_working_tab-Unnamed_0; 41467_2024_47183_MOESM4_ESM.xlsx-Sheet6-Input
Genes (584): AACS AASDHPPT ABCD3 ACAD9 ACAP2 ACBD3 ACBD5 ACSL3 ACSL4 ADCY9 ADGRL2 AGPAT1 AIF1L AIFM1 AIP AK2 AKAP10 ALDH7A1 ANAPC2 ANKMY2 ANO10 ANO6 APBB2 APPL2 ARFGEF2 ARFIP1 ARFIP2 ARHGAP1 ARHGAP10 ARHGEF10 ARL13B ARL6IP5 ARMC10 ARMH3 ASCC2 ATG9A ATM ATP11C ATP13A1 ATP13A3 ATP2B1 ATP5PB ATP6AP1 ATP6AP2 ATP6V1F ATP7A ATP9A ATPAF1 AUP1 AVL9 BAG5 BAG6 BCAP31 BCL2L13 BET1 BET1L BLTP3B BNIP2 BSDC1 BSG BTN3A2 C19orf25 C2CD5 CAB39 CACHD1 CACYBP CAMK1 CAMLG CANT1 CAPN7 CASK CAV1 CAVIN1 CBARP CCDC47 CCS CDC42EP1 CDCA3 CDK5RAP3 CDKAL1 CEMIP2 CERS2 CHAF1B CHM CHML CHMP7 CISD1 CISD2 CKAP4 CLCC1 CLCN7 CLNS1A CLPTM1L CNDP2 CNNM3 COG3 COX4I1 COX7A2 CPD CPNE8 CSE1L CTNNA1 CTNNB1 CTSB CXADR CYB5B DAG1 DCXR DDHD2 DDRGK1 DDX19A DDX50 DENND3 DENND4A DENND4C DENND5B DGKE DGKH DHPS DHRS7 DIAPH2 DMXL1 DNAAF5 DNAJC1 DNAJC7 DNM2 DSC2 DSG2 DUSP9 DYM DYNC2H1 DYNLRB1 EBAG9 ECE1 ECPAS EFNB1 EFNB2 EFR3A EFR3B EGFR EHBP1 EHD1 EIF2AK3 EIF4EBP1 EMC1 EMC2 EMC3 EMC4 EMC7 EMC8 EMD EPB41L5 EPHA2 EPHA3 ESYT1 ESYT2 ETFA EVI5 EXD2 EXOC1 EXOC2 EXOC3 EXOC4 EXOC5 EXOC6 FAF2 FAM135A FAM171A1 FAM171A2 FAM219A FAM3C FAM91A1 FASTKD4 FBXL4 FCGRT FDFT1 FERMT2 FIBP FIS1 FKBP4 FKBP8 FLOT2 FLVCR1 FNDC3A FRS2 GARRE1 GBA2 GBF1 GCC1 GCFC2 GDI1 GDI2 GEMIN7 GFOD1 GFOD2 GK GLB1L2 GLMN GMPPA GNS GOLGA3 GOLGA5 GOLGB1 GOPC GORAB GORASP2 GOSR1 GPAT4 GPHRA GRAMD1A GRIPAP1 GUCY1B1 HADHA HDAC6 HEATR1 HEATR5A HERC1 HGH1 HINT1 HLA-A HM13 HMOX2 HP1BP3 HSD17B4 HSPA1L HSPA2 HTT HUWE1 IER3IP1 IGF2R INPP5F INTS15 INTS4 IPO11 IPO13 IRS4 ISOC1 ISYNA1 ITCH ITGA2 ITGA5 ITGA6 ITGAV ITGB1 ITPK1 JUP KDELR2 KIAA0319L KIF13A KIF13B KIRREL1 KNTC1 LAGE3 LAMTOR1 LAMTOR2 LAMTOR3 LEMD3 LLGL1 LMAN1 LNPEP LNPK LPCAT1 LPGAT1 LRP2 LRP8 LRRC57 LYN MACO1 MAD2L2 MAN1B1 MAP4K3 MAP4K5 MAPK9 MAPKAP1 MARK2 MAVS MB21D2 MBOAT7 MCAM MCTS1 MED23 MED24 MED27 MFF MICAL3 MICALL1 MIGA1 MMGT1 MMS22L MOSPD2 MPP7 MTFR1L MTMR14 MTOR MTR MYO5A NAPA NCAPD3 NCAPG2 NCDN NCS1 NDC1 NDUFAF2 NDUFS2 NDUFS7 NDUFS8 NECTIN2 NEDD4L NHERF2 NIBAN2 NIPSNAP1 NISCH NKIRAS2 NME1-NME2 NOP9 NOTCH2 NUDCD2 NUDCD3 NUP155 NUTF2 OCIAD1 OCLN OCRL ODR4 OLA1 OPHN1 OSBP OSBPL2 OSBPL3 OSBPL8 OXR1 PACSIN2 PACSIN3 PANX1 PCDH7 PCYOX1 PDXDC1 PDZD8 PEF1 PFDN1 PFDN5 PHETA1 PI4KA PIGU PIK3R1 PIK3R2 PLCB1 PLD1 PLXNB2 PML PODXL POR PPFIBP1 PPP1R37 PPP5C PREB PRXL2A PSAT1 PSMG2 PSTPIP2 PTDSS1 PTGR2 PTPN9 PTPRG PTPRJ RAB11B RAB11FIP2 RAB11FIP5 RAB23 RAB27B RAB3IP RAB6B RAB7A RABEP1 RABGAP1 RABGAP1L RABGEF1 RABIF RABL3 RAC1 RALGAPA1 RALGAPA2 RALGAPB RAP1GDS1 RAVER1 RELCH RELL1 RER1 RETREG1 RHOC RHOT1 RHOT2 RIC1 RILPL1 RINT1 RMDN3 RNF123 ROR2 RRAGC RRM1 RRN3 RRP12 RTTN RUFY3 S100A11 SAAL1 SACK1B SAR1A SAR1B SBF1 SCAMP1 SCARB1 SCRN1 SCYL1 SCYL2 SCYL3 SEC11C SEC23B SEC61B SEC63 SEMA4C SENP1 SENP2 SF1 SGPL1 SH3GL3 SH3GLB1 SHB SIRT2 SLC12A2 SLC12A4 SLC12A6 SLC12A7 SLC20A2 SLC27A4 SLC30A1 SLC30A4 SLC30A5 SLC30A6 SLC30A9 SLC33A1 SLC35A2 SLC35F2 SLC37A4 SLC38A1 SLC38A2 SLC39A10 SLC3A2 SLC4A7 SLC6A15 SLC6A8 SLC6A9 SLC7A1 SLC7A2 SMCR8 SMG1 SMPD4 SNAP23 SNAP47 SNAPIN SNRPG SNX17 SNX30 SOAT1 SORT1 SPC25 SPCS2 SPCS3 SPRY4 SRC SRPRA SRPRB SSBP1 SSR1 ST13 STAG2 STEAP2 STEAP3 STIM1 STIM2 STOM STX10 STX12 STX16 STX18 STX6 STX7 STX8 STXBP2 SUN1 SYMPK SYNE2 TAF6L TAMM41 TAPT1 TARS2 TBC1D12 TBC1D13 TBC1D20 TBC1D22B TBC1D23 TBC1D5 TBC1D8 TBCEL TBL2 TC2N TELO2 TEX264 TFCP2 TFRC THADA TMED2 TMEM115 TMEM209 TMEM214 TMEM230 TMEM263 TMEM38B TMEM43 TMEM87A TMPO TNPO1 TNPO2 TNPO3 TOMM6 TPD52 TPD52L1 TPD52L2 TPT1 TRABD TRIM13 TRIP11 TRRAP TTC28 TTI1 TYW1B UBE2E1 UBE2J1 UBE4A UBXN4 UNC5B USP24 USP32 USP46 USP6NL UTP20 VAC14 VAMP2 VAMP7 VAMP8 VANGL1 VANGL2 VAPA VAPB VAT1 VAV2 VEZT VIPAS39 VMA21 VMP1 VPS13A VPS13C VPS33A VPS33B VPS37A VPS45 VPS50 VPS52 VPS53 VTI1B WDFY3 WDR20 WDR41 WDR6 WDR7 XPO1 XPO4 XPO7 YES1 YIF1A YKT6 ZDHHC17 ZDHHC5 ZMPSTE24

Column: 41467_2024_47183_MOESM4_ESM.xlsx-Sheet6-Approved_symbol; 41467_2024_47183_MOESM4_ESM.xlsx-Sheet6-HGNC_ID
Genes (610): AACS AASDHPPT ABCD3 ACAD9 ACAP2 ACBD3 ACBD5 ACSL3 ACSL4 ADCY9 ADGRL2 AGPAT1 AIF1L AIFM1 AIP AK2 AKAP10 ALDH7A1 ANAPC2 ANKMY2 ANO10 ANO6 APBB2 APLP2 APPL2 ARFGEF2 ARFIP1 ARFIP2 ARHGAP1 ARHGAP10 ARHGAP21 ARHGEF10 ARL13B ARL6IP5 ARMC10 ARMH3 ASCC2 ATG9A ATM ATP11C ATP13A1 ATP13A3 ATP2B1 ATP5PB ATP6AP1 ATP6AP2 ATP6V1F ATP7A ATP9A ATPAF1 AUP1 AURKAIP1 AVL9 B3GNT2 B4GAT1 BAG5 BAG6 BCAP31 BCL2L13 BET1 BET1L BLTP3B BNIP2 BSDC1 BSG BTN3A2 C19orf25 C2CD5 CAB39 CACHD1 CACYBP CAMK1 CAMLG CANT1 CAPN7 CASK CAV1 CAVIN1 CBARP CCDC47 CCL13 CCL14 CCL15 CCS CDC42EP1 CDCA3 CDK5RAP3 CDKAL1 CEMIP2 CERS2 CHAF1B CHM CHML CHMP7 CHP1 CISD1 CISD2 CKAP4 CLCC1 CLCN7 CLNS1A CLPTM1L CNDP2 CNNM3 COG3 COX4I1 COX7A2 CPD CPNE8 CSE1L CTNNA1 CTNNB1 CTSB CXADR CYB5B DAG1 DCXR DDHD2 DDRGK1 DDX19A DDX50 DENND3 DENND4A DENND4C DENND5B DGKE DGKH DHPS DHRS7 DIAPH2 DMXL1 DNAAF5 DNAJC1 DNAJC7 DNM2 DSC2 DSC3 DSG2 DUSP9 DYM DYNC2H1 DYNLRB1 EBAG9 ECE1 ECPAS EFNB1 EFNB2 EFR3A EFR3B EGFR EHBP1 EHD1 EIF2AK3 EIF4EBP1 EMC1 EMC2 EMC3 EMC4 EMC7 EMC8 EMD EPB41L5 EPHA2 EPHA3 ESYT1 ESYT2 ETFA EVI5 EXD2 EXOC1 EXOC2 EXOC3 EXOC4 EXOC5 EXOC6 FAF2 FAM135A FAM171A1 FAM171A2 FAM219A FAM3C FAM91A1 FASTKD4 FBXL4 FCGRT FDFT1 FERMT2 FIBP FIS1 FKBP4 FKBP8 FLOT2 FLVCR1 FNDC3A FRS2 GARRE1 GBA2 GBF1 GCC1 GCFC2 GDI1 GDI2 GEMIN7 GFOD1 GFOD2 GK GLB1L2 GLMN GMPPA GNS GOLGA3 GOLGA5 GOLGB1 GOPC GORAB GORASP2 GOSR1 GPAT3 GPAT4 GPHRA GRAMD1A GRIPAP1 GUCY1B1 HADHA HDAC6 HEATR1 HEATR5A HERC1 HGH1 HINT1 HLA-A HM13 HMOX2 HOMER2 HP1BP3 HSD17B4 HSPA1L HSPA2 HTT HUWE1 IER3IP1 IFT46 IGF2R INPP5F INTS15 INTS4 IPO11 IPO13 IRS4 ISOC1 ISYNA1 ITCH ITGA2 ITGA5 ITGA6 ITGAV ITGB1 ITPK1 JUP KDELR2 KIAA0319L KIF13A KIF13B KIRREL1 KNTC1 LAGE3 LAMTOR1 LAMTOR2 LAMTOR3 LEMD3 LLGL1 LMAN1 LNPEP LNPK LPCAT1 LPGAT1 LRP2 LRP8 LRRC57 LYN MACO1 MAD2L2 MAN1B1 MAP4K3 MAP4K5 MAPK9 MAPKAP1 MARK2 MAVS MB21D2 MBOAT7 MCAM MCTS1 MED22 MED23 MED24 MED27 MFF MICAL3 MICALL1 MIGA1 MMGT1 MMS22L MOSPD2 MPP7 MTFR1L MTMR14 MTOR MTR MYO5A NAPA NAPSA NCAPD3 NCAPG2 NCDN NCS1 NDC1 NDUFAF2 NDUFS2 NDUFS7 NDUFS8 NECTIN2 NEDD4L NHERF2 NIBAN2 NIPSNAP1 NISCH NKIRAS2 NME1-NME2 NOP9 NOTCH2 NR5A1 NUDCD2 NUDCD3 NUP155 NUTF2 OCIAD1 OCLN OCRL ODR4 OLA1 OPHN1 OSBP OSBPL2 OSBPL3 OSBPL8 OXR1 PACSIN2 PACSIN3 PANX1 PCDH7 PCYOX1 PDXDC1 PDZD8 PEF1 PFDN1 PFDN5 PHETA1 PI4KA PIGU PIK3R1 PIK3R2 PLCB1 PLD1 PLXNB2 PML PODXL POR PORCN PPFIBP1 PPP1R37 PPP5C PREB PRKCSH PRXL2A PSAT1 PSMG2 PSTPIP2 PTDSS1 PTGR2 PTPN9 PTPRG PTPRJ RAB11B RAB11FIP2 RAB11FIP5 RAB23 RAB27B RAB3IP RAB43 RAB6B RAB7A RABEP1 RABGAP1 RABGAP1L RABGEF1 RABIF RABL3 RAC1 RALGAPA1 RALGAPA2 RALGAPB RAP1GDS1 RAVER1 RELCH RELL1 RER1 RETREG1 RHOC RHOT1 RHOT2 RHOV RIC1 RILPL1 RINT1 RMDN3 RNASE1 RNF123 ROR2 RORA RRAGC RRM1 RRN3 RRP12 RTTN RUFY3 S100A11 SAAL1 SACK1B SAR1A SAR1B SBF1 SCAMP1 SCARB1 SCRN1 SCYL1 SCYL2 SCYL3 SEC11C SEC23B SEC61B SEC63 SEMA4C SENP1 SENP2 SF1 SGPL1 SH3GL3 SH3GLB1 SHB SIRT2 SLC12A2 SLC12A4 SLC12A6 SLC12A7 SLC18A1 SLC20A2 SLC27A4 SLC30A1 SLC30A4 SLC30A5 SLC30A6 SLC30A9 SLC33A1 SLC35A2 SLC35F2 SLC37A4 SLC38A1 SLC38A2 SLC39A10 SLC3A2 SLC4A7 SLC6A15 SLC6A4 SLC6A8 SLC6A9 SLC7A1 SLC7A2 SMCR8 SMG1 SMPD4 SNAP23 SNAP47 SNAPIN SNRPG SNX17 SNX30 SNX33 SOAT1 SORT1 SPC25 SPCS2 SPCS3 SPRY4 SRC SRPRA SRPRB SSBP1 SSR1 ST13 STAG2 STEAP2 STEAP3 STIM1 STIM2 STOM STX10 STX12 STX16 STX18 STX6 STX7 STX8 STXBP2 SUN1 SYMPK SYNE2 TAF6L TAMM41 TAPT1 TARS2 TBC1D12 TBC1D13 TBC1D20 TBC1D22B TBC1D23 TBC1D5 TBC1D8 TBCEL TBL2 TC2N TELO2 TEX264 TFCP2 TFRC THADA TMED2 TMEM115 TMEM209 TMEM214 TMEM230 TMEM263 TMEM38B TMEM43 TMEM87A TMPO TNPO1 TNPO2 TNPO3 TOMM6 TPD52 TPD52L1 TPD52L2 TPT1 TRABD TRIM13 TRIP11 TRRAP TTC28 TTI1 TYW1B UBE2E1 UBE2J1 UBE4A UBXN4 UNC5B USP24 USP32 USP46 USP6NL UTP20 VAC14 VAMP2 VAMP7 VAMP8 VANGL1 VANGL2 VAPA VAPB VAT1 VAV2 VEZT VIPAS39 VMA21 VMP1 VPS13A VPS13C VPS33A VPS33B VPS37A VPS45 VPS50 VPS51 VPS52 VPS53 VTI1B WDFY3 WDR20 WDR41 WDR6 WDR7 XPO1 XPO4 XPO7 YES1 YIF1A YKT6 ZDHHC17 ZDHHC5 ZMPSTE24
